Paper: PMC11718482
Source: Rummagene, which extracts columns of genes from supplementary tables. Genes are given as human symbols even where the study used another organism, and not in the table's order.

Column: 99200.nxml-Table_2-Gene
Genes (5): CDH1 CABLES1 PDX1 PTPRN2 PTEN
